Gene lists read by software from the paper's tables and supplementary files (Rummagene). Names were converted to human gene symbols, whatever the organism studied; row order is not kept.

Genes (976): TNFSF10, FRMD4B, QRFP, ANXA1, KIR3DL2, BAD, IL18RAP, LCK, TNFRSF11A, HACD4, TAPBPL, ACOT11, SOX11, TLR9, PROS1, TNFSF12, SOX4, CCL11, RELN, FYN, CDC45, ENO1, CLEC5A, NOS2, STAT1, FAM124B, APOL6, MERTK, POU6F1, RPGRIP1, PGPEP1, PMEL, ANGPT1, IL17RA, RPL23, SCNN1A, VHL, IL12RB2, HK2, MELK, BRCA2, NLN, IFI35, OTOA, KAT2B, CXCR2, EPM2AIP1, MAGEA3, ID2, GPR132, TGFB1, SCD, CENPF, RBL2, C2, DUSP1, KLRB1, TP53, MAP3K8, NCAM1, ITGAX, CDH1, EGR2, CCR5, S100A9, NRTN, SOX2, CSF2RB, SH2D1A, SEMA6B, NCR1, HERC6, ITGAL, TPP1, WNT2, XCL1, LY9, KCNB1, TWIST1, CD28, BID, DENND5B, NRAS, RAB7B, RASGRF1, TGFBR1, SOX10, CD38, SLC16A3, HMGB1, PECR, MFGE8, BRIP1, CD274, TTYH2, LAG3, TWF1, CD86, ID4, PSMB8, VTCN1, MAGED1, TLR3, GOT2, ROCK1, SELL, S1PR5, PNOC, IER3, RAD50, CD200R1, CDH11, CDKN2B, CD79A, MMP12, FZD9, HELLS, CXCL2, ERO1A, TPPP3, GLUL, FGFR1, TNFSF11, IL6, DSC3, TBX21, PSMB5, FER, G0S2, PSTPIP1, CPA3, MYO7A, KLRG1, CTDSPL, LTB, CD3E, PLXNA1, CD27, STAT4, DDB2, WNT3A, MYCT1, IRF7, PVR, COL11A1, LIF, HOPX, C1QB, PIK3CD, FOXP3, EOMES, TWIST2, COL5A1, CCL3, APLNR, APOE, CAND2, MAP3K7, PPARG, VEGFA, ANLN, CD276, SMAD5, PALMD, TAPBP, SNED1, RUNX3, TEX15, CRABP2, PLA2G4A, EML5, PIK3C2B, DLL4, PRKCA, NFKBIE, CHD9, KIT, ICAM2, CD19, IL17A, FSTL3, POU2F2, ICAM1, CLEC4E, ROR2, F13A1, SIRPA, CASS4, KLRD1, MS4A2, COMP, FAS, TACSTD2, IL10RA, TLR8, BAX, EGF, CCL8, GBP3, AREG, WNT5B, TNFSF8, CD70, SQOR, PLA1A, STAT3, DEPTOR, ABCA1, GAS1, BRCA1, CD40, FCGR1A, CCR1, RORC, PFKM, KRAS, ZC3H12A, CMTM6, IRF8, PYROXD2, IKZF1, NKG7, PRF1, PON3, GPSM3, SMAP1, GLS, BBS12, CD3G, PTPRCAP, CIITA, IL10, SPINT2, IL1R2, MAP3K5, HAVCR2, CXCR5, EXO1, CTNNB1, LAMA1, NFAM1, BAMBI, LY6S, WNT4, CCL24, TCF3, KLHL14, CCL20, IRF2, IL6R, SPIB, MYCL, C1QA, MYD88, HNF1A, SYNJ2, PDGFA, FSCN1, CD300A, CNTFR, TBC1D8, ITGA4, CASP1, CTSS, CXCR1, FRAT2, SELP, CFH, IFITM1, PRLR, TPSAB1, EBF1, MR1, PPL, FCGR2B, CADM3, NOTCH2, CCL1, ADAM19, CD40LG, APC, AXIN1, GLI1, SELE, CACNA1A, CXCL1, CSF1R, TNFRSF11B, CECR2, FLT3, CCL19, OLR1, IL23R, JAK2, SNX22, MREG, SOCS5, GLUD1, MSH2, CCR7, GOLM2, BIRC5, NFXL1, BNIP3, TLR4, COL11A2, API5, FZD8, CTSL, CD2, BNIP3L, ID3, DST, TPI1, CCL22, ONECUT2, CSF3R, S1PR1, TNFSF13, LGALS9, DKK1, ARG2, IL21, NEU3, ATM, ETV5, CACNA1I, CRIP1, PLEKHA7, MET, PTGFRN, DOK3, PFKFB3, CDK2, E2F3, GBP2, RTN1, PLAC8, BHLHA15, NF1, IGF2R, CX3CL1, HDAC3, CD3D, NGFR, CTLA4, NLRP3, IKBKG, CDKN1C, DTX3L, SLC11A1, BIRC3, PCK2, A2M, NT5E, ROBO4, CCL26, CUX1, BCL2L1, FGL2, CCR4, NECTIN2, GRINA, IL18BP, CD93, PSMC4, MXI1, P2RY10, TLR1, PLOD1, ARNT2, CCL17, FGF9, KMO, ZAP70, TNKS, COL17A1, IL21R, TNFRSF4, NBN, BHLHE40, JUP, SIGLEC1, PLA2G15, GTF2IRD1, IL2, GPC4, TGFB3, CCNO, CD96, AQP9, HAAO, PARP4, ASS1, TCN2, FLNB, STYK1, ABCB4, WNT2B, PDK1, RSAD2, LARS2, TRAF6, IHH, NIBAN2, B3GNT7, BATF, IKBKB, LAMP2, LAIR1, SLC2A1, CDO1, PRG4, SRPK3, WDR76, DMXL2, TGFB2, ADORA2A, GEM, CYBB, P4HA2, AKT1, CXCL5, PGF, S1PR4, DNASE1L3, PSMB9, MSH6, NOTCH4, MTOR, FOXO3, DPP4, NEIL1, CR2, HIF1A, ALDOC, DBN1, IL18, SFRP1, RORA, ESPN, F10, MDM2, IFNAR1, DLL1, AP1S3, PDCD1, C5AR1, NID2, SBNO2, IL34, SLAMF7, GLIS3, SREBF1, MLH1, IL36R, PDGFRB, FUT4, RHOBTB1, IFNGR2, TSPAN14, VCAM1, JCHAIN, STAC2, PLD3, PKP3, JAK1, PRR5, GPR160, JAK3, LAMB3, BRD3, CD48, ARHGEF10L, SYK, GATM, CLEC14A, CD163, SLC7A5, TSLP, IL17F, TNFRSF8, TNFSF18, LRRC32, PLEKHA6, HDAC11, IL33, APH1B, CASP3, SAMSN1, S100A8, CPM, ITGAV, EHD4, TNFSF9, FGF13, TMEM231, CCR9, CEACAM3, LAMC2, PDCD1LG2, PF4, EDARADD, ITGB2, CREBBP, TCN1, FN1, HEXB, CCN1, CXCR6, AHR, B2M, RRM2, CCL25, ZEB2, TNFRSF1A, CXCR4, PMS2, BMP2, CXCL16, CXCL10, ITGAM, FCRLB, FCER1A, MAP3K12, EPCAM, ST3GAL5, PGLYRP1, C7, ACVR1C, PTGER4, TRIM47, HMGA1, RPS6KB1, NECTIN1, TNFRSF25, IRF4, XCR1, WNT5A, PODNL1, MX1, PTCD2, FAP, TRIM13, PLXDC1, LOXL2, STAT2, TDO2, WNT10A, CXCL3, CTSF, MYH10, CXCL14, KIR3DL1, PRKACB, ICOSLG, CCL5, SLFN5, SLCO5A1, PTPRF, IRF9, PIK3R2, PCDHB11, CD164, CD47, HK1, CDKN2A, ITGAE, CD33, DUSP5, MGMT, MAGEA4, CD80, TNFRSF13B, PECAM1, PRKAA2, CTSD, IL2RG, KLF2, CDH2, PROM1, CCND2, ISG15, CD5, CMKLR1, GPR82, KIF2C, IFNA1, HSPA1B, TNFSF13B, TNFRSF14, PTPN11, PIK3R5, PCYOX1, HCK, IFITM2, IFNGR1, IL2RA, UBE2T, CD8A, DUSP2, HDAC4, SPRY2, CD44, KLF3, FOXP1, IL1B, PIK3CG, TICAM1, TCL1A, NOTCH1, SERPINB5, VEGFB, CCND3, DUSP10, PARP9, ANGPT2, ITGA6, HPSE, BRI3BP, OAS2, GMIP, TNFRSF9, JAG2, CASP8, EIF2B4, CXCL12, CKAP4, MRE11, GIMAP6, INHBA, TESC, RELB, CCL4, LDLRAD3, CD8B, RGS12, PKM, ERMAP, GRIA3, IL15, HDGFL3, CCRL2, LY96, CD14, CCNE1, MCUB, TRAF2, CSF3, IFIT3, BTLA, COL4A5, DRAM2, CEP55, FBP1, GZMB, IKZF3, BBS1, CD4, PARP12, FLT1, CTSW, IRF5, ITGB3, IL1RN, CCL7, CEBPB, CDC20, GCNT2, PDZK1IP1, ARSG, DAB2, IL2RB, STAT5A, TNFRSF10B, RPTOR, CRIP2, CXCL13, GOT1, NFKB2, BLVRB, NPL, EGR1, PLIN2, NSG2, THBS1, PAX5, CCND1, RRAS, MLANA, CCNB1, TREM2, PDZD4, CXCL9, HDAC5, BBC3, CNR2, COL6A3, NDRG2, RAD51C, THBD, IFI27, FOSL1, GATA3, LILRA5, PIK3CA, ADAM12, PIK3R1, TLR5, NOD2, SFXN1, IZUMO1R, IRAK2, BCL2, RICTOR, CLEC7A, KLK8, HRAS, ITGA2, MCAM, TNFAIP6, ZEB1, TRAF1, SOCS1, ITGA1, TNFRSF1B, GPR68, BLM, SFXN5, FPR3, WNT7B, EDN1, SCARF1, IL18R1, CELA1, PIAS4, GIMAP4, IDO1, IFNG, HS3ST1, TYMS, NEB, TFRC, IL16, P2RY6, STX3, BHLHE41, CACNB3, SLC48A1, MMRN2, KLRK1, C3AR1, TNFAIP3, CDKN1A, AKR1B10, UBA7, CMTM4, OAS3, ZFYVE9, ALDOA, MYO10, ICOS, CDK6, CD247, IL11, SLC1A5, TMEM273, TBXAS1, RNLS, ARID1A, IRF3, SFRP4, ANXA3, TIGIT, ADGRL2, EIF4EBP1, TMEM140, NXPE3, RELA, ADM, LY6E, MAML2, ITGB8, PTGS2, VSIR, FPR1, SNAI1, PPARGC1B, GDA, MMP7, ARHGEF40, VEGFC, TST, AXL, MFNG, IFIT1, SPRY4, CD101, CD84, ANPEP, CX3CR1, SGK1, OASL, SOCS2, HMGN3, CDC25C, TYMP, MAPK10, IL4, MYC, HSPA1A, ULBP1, F2RL1, EZH2, MPO, EGFR, NFKBIA, NFKB1, IL1A, KDR, SERPINB9, MMP13, PRKX, OAF, MNS1, TREM1, CBLC, MYB, NFIL3, ELOB, CD7, FCGRT, KBTBD11, TPM1, GAS6, ADGRA2, ERCC3, RAB30, DNMT1, CXCR3, RASAL1, HES1, ARG1, SELENOP, POLR2A, TSPAN4, IL17D, CAMK1, ATP9A, RIMS3, CNN2, TGFBR2, TRIM21, LDHA, GZMA, POLD1, PTEN, RAD51, IL24, DMPK, CCL28, SLC16A1, ATF3, BRD4, EPHB6, TNFRSF18, RPL7A, MARCO, ADGRE1, MAGEA1, SPP1, ARHGAP6, PDGFB, TIE1, BATF3, CCR2, LDHB, NFATC2, CD69, PDE4D, TNFSF4, CHST3, LTC4S, P4HA1, IL15RA, OLFML2B, TNFRSF17, PLOD2, WNT11, ADCY7, SEMA4C, MAGEB4, ESR1, MS4A7, P2RY13, HEY1, FOSB, ENTPD1, B3GNT9, FGF18, UBE2C, AGMO, KIF7, TOM1, TAP1, CSF1, ADAM23, ANGPTL4, SAT1, MKI67, SHC2, SNCA, NRARP, CDH5, IFIT2, CCNA1, FASLG, PRDM1, TLR7, CASP9, UBB, RGS1, MMP9, BCL11A, COXFA4L2, CBFA2T3, DTX4, IL22RA1, STC1, RIPK3, MRC1, FGD4, PSMB10, CDK1, ZBTB46, TAF3, ADAMTS14, RB1, TNF, RIPK2, EIF2AK2, BCAT1, GNG4, IFIH1, HSD11B1, CHUK, FANCA, BLK, SPON1, KLRC1, ERBB2, PTPRC, EPAS1, JAG1, RIPK1, FADD, IRF1, IKZF2, CCL2, TLR2, VCAN, CSF2, CD36, BCL6B, CD68, ITPK1, ADAM11, GHR, COMT, ICAM5, SERPINH1, OVGP1, SCN4A, TAP2, IGFBP4, HDC
Column: pone.0303171.s003.xlsx-Signature_annotation-GENE

Paper: PMC11104603
